Paper: PMC9763244
Gene lists read by software from the paper's tables and supplementary files (Rummagene). Names were converted to human gene symbols, whatever the organism studied; row order is not kept.

Column: 41598_2022_Article_26608.nxml--MCC
Caption: The details of symbols, abbreviations, and functions about hub genes are shown in Table **4**  9 hub genes and their functionsTLR8ITGAXHCKLILRB2IL1BFCGR2ASPI1CD8AS100A12
Genes (20): CSF3R, IL7R, FCGR2A, ITGAX, S100A12, FGR, CCR1, CD8A, FPR1, IL1B, TLR8, C3AR1, IGSF6, LCK, HCK, HK3, MYD88, SPI1, AQP9, LILRB2

Column: 41598_2022_Article_26608.nxml--Degree
Caption: The details of symbols, abbreviations, and functions about hub genes are shown in Table **4**  9 hub genes and their functionsTLR8ITGAXHCKLILRB2IL1BFCGR2ASPI1CD8AS100A12
Genes (20): TLR8, IL1B, FCGR2A, S100A12, CD8A, ITGAX, CD2, MYD88, HCK, IL7R, SPI1, CSF3R, LILRB2, MMP9, IL2RB, IL1RN, LCK, FGR, HK3, MAPK14

Column: 41598_2022_Article_26608.nxml--Stress
Caption: The details of symbols, abbreviations, and functions about hub genes are shown in Table **4**  9 hub genes and their functionsTLR8ITGAXHCKLILRB2IL1BFCGR2ASPI1CD8AS100A12
Genes (20): S100A12, LILRB2, CD8A, MAPK14, NCF4, SORT1, ITGAX, MYD88, SPI1, IL1B, OSM, HCK, MMP9, SOCS3, FCGR2A, FGR, TLR8, H2BC21, HK3, SMARCD3

Column: 41598_2022_Article_26608.nxml--Closeness
Caption: The details of symbols, abbreviations, and functions about hub genes are shown in Table **4**  9 hub genes and their functionsTLR8ITGAXHCKLILRB2IL1BFCGR2ASPI1CD8AS100A12
Genes (20): MAPK14, IL2RB, LILRB2, LCK, MYD88, CD8A, MMP9, S100A12, CSF3R, SOCS3, TLR8, IL1RN, SPI1, NCF4, ITGAX, IL1B, FGR, IL7R, HCK, FCGR2A

Column: 41598_2022_Article_26608.nxml--MNC
Caption: The details of symbols, abbreviations, and functions about hub genes are shown in Table **4**  9 hub genes and their functionsTLR8ITGAXHCKLILRB2IL1BFCGR2ASPI1CD8AS100A12
Genes (20): FCGR2A, BCL6, LILRB2, S100A12, IL1RN, MYD88, LCK, HCK, CD8A, FGR, ITGAX, SPI1, IL1B, TLR8, IL7R, FPR1, CSF3R, IL2RB, CD2, MMP9

Column: 41598_2022_Article_26608.nxml--EPC
Caption: The details of symbols, abbreviations, and functions about hub genes are shown in Table **4**  9 hub genes and their functionsTLR8ITGAXHCKLILRB2IL1BFCGR2ASPI1CD8AS100A12
Genes (20): LCK, IL1RN, CD2, ITGAX, CD8A, SPI1, S100A12, FPR1, CCR1, TLR8, IL2RB, FCGR2A, MYD88, LILRB2, HCK, IL1B, IL7R, MMP9, CSF3R, FGR

Column: 41598_2022_Article_26608.nxml--Betweenness
Caption: The details of symbols, abbreviations, and functions about hub genes are shown in Table **4**  9 hub genes and their functionsTLR8ITGAXHCKLILRB2IL1BFCGR2ASPI1CD8AS100A12
Genes (20): H2BC21, FLOT1, HCK, IL1B, SOCS3, FGR, MYD88, SPI1, NCF4, SORT1, TLR8, ITGAX, HK3, S100A12, CD8A, FCGR2A, LILRB2, MAPK14, SMARCD3, OSM

Column: 41598_2022_Article_26608.nxml--Bottleneck
Caption: The details of symbols, abbreviations, and functions about hub genes are shown in Table **4**  9 hub genes and their functionsTLR8ITGAXHCKLILRB2IL1BFCGR2ASPI1CD8AS100A12
Genes (20): ITGAX, PADI4, IL1B, HCK, OSM, LILRB2, IL1RN, SMARCD3, CEBPB, HK3, NCF4, SPI1, S100A12, CSF3R, RETN, TLR8, FCGR2A, LCK, MAPK14, CD8A

Column: 41598_2022_Article_26608.nxml--Gene_Symbol
Caption: The details of symbols, abbreviations, and functions about hub genes are shown in Table **4**  9 hub genes and their functionsTLR8ITGAXHCKLILRB2IL1BFCGR2ASPI1CD8AS100A12
Genes (9): IL1B, SPI1, TLR8, FCGR2A, HCK, ITGAX, LILRB2, CD8A, S100A12
